Paper: PMC11604673
Source: Rummagene, which extracts columns of genes from supplementary tables. Genes are given as human symbols even where the study used another organism, and not in the table's order.

Column: 125_2024_Article_6267.nxml-Table_1-Gene
Genes (6): JAK2 IL23A TYK2 IL2RA JAK3 IL2RB

Column: 125_2024_Article_6267.nxml-Table_2-Gene; 125_2024_6267_MOESM1_ESM.pdf-1-Unnamed_0
Genes (7): JAK2 IL6R IL6ST IL2RA IL2RB JAK3 TYK2

Column: 125_2024_Article_6267.nxml-Table_3-Target
Genes (5): IL6R IL6ST TYK2 JAK2 IL2RA
